Paper: PMC3567029
Source: Rummagene, which extracts columns of genes from supplementary tables. Genes are given as human symbols even where the study used another organism, and not in the table's order.

Column: pone.0055949.s001.docx-0-Supplementary_Table_1_Sequence_of_mouse-specific_primers_used_for_the_gene_expression_analysis
Caption: in an iCycler system (Bio-Rad) with 20 pmol of both forward and reverse primers (**Table S1**)  Sequence of mouse-specific primers used for the gene expression analysis. Sequences are provided for forward (F) and reverse (R) primers. ABCA1: ATP binding cassette, sub-family A, member 1; ABCG1: ATP binding cassette, sub-family G, member 1; ABCG5: ATP binding cassette, sub-family G, member 5; ABCG8: ATP binding cassette, sub-family G, member 8; ACC: acetyl-CoA carboxylase; ACO: acetyl-CoA oxidase; CERS2: Ceramide synthase 2; CERS5: Ceramide synthase 5; ChREBP: Carbohydrate response element binding protein; CPT1a: carnitine palmitoyltransferase 1a; CYP4A10: cytochrome P450, family 4, subfamily a, polypeptide 10; DGAT2: diglyceride acyltransferase 2; ELOVL5: elongation of very long chain fatty acids protein 5; ELOVL6: elongation of very long chain fatty acids protein 6; FAS: fatty acid synthase; HMGCoAR: 3-hydroxy-3-methyl-glutaryl-CoA reductase; HMGCoASyn: 3-hydroxy-3-methyl-glutaryl-CoA synthase; LDLr: low density lipoprotein receptor; LXRα: liver X receptor α; MCAD: medium-chain acyl-coenzyme A dehydrogenase; PLTP: Phospholipid transfer protein; PPARα: peroxisome proliferator-activated receptor α; SCD1: stearoyl-CoA desaturase 1; SMPD1: sphingomyelin phosphodiesterase 1; SMPD3: sphingomyelin phosphodiesterase 3; SPTLC2: Serine palmitoyltransferase, long chain base subunit 2; SR-B1: scavenger receptor class B1; SREBP-1c: sterol regulatory element-binding protein 1c; SREBP-2: sterol regulatory element-binding protein 2; VLCAD: very long-chain acyl-coenzyme A dehydrogenase.(DOCX)  Click here for additional data file
Genes (19): SPTLC2 PLTP CERS2 SREBF2 SMPD3 ABCG1 ABCG8 ABCA1 KLK15 ELOVL6 FAS DGAT2 ELOVL5 SMPD1 SCD ACADVL CERS5 ABCG5 PPARA
